Gene lists read by software from the paper's tables and supplementary files (Rummagene). Names were converted to human gene symbols, whatever the organism studied; row order is not kept.

Genes (7): ATP5PF, F2, F3, F5, F7, F8, F9
Column: mental_v8i1e17116_app1.docx-0-ICD-10_Code; mental_v8i1e17116.nxml--Category
Caption: of mental disorders were classified into 10 groups (F0 to F9) according to ICD-10 (**Multimedia Appendix 1**)

Paper: PMC7857940
